Gene lists read by software from the paper's tables and supplementary files (Rummagene). Names were converted to human gene symbols, whatever the organism studied; row order is not kept.

Genes (10): ATP5PF, F10, F11, F12, F2, F3, F5, F7, F8, F9
Column: pharmaceuticals-16-00670.nxml--NLC_Formulation_Code
Caption: As shown in **Table 1**  Tested formulation composition variations for the design of the gamma-oryzanol-loaded nanostructured lipid carriers, with resulting particle size and PDI valuesSize aTypeF1F2F3F4F5F6F7F8F9F10F11F12F13F14F15F15 after 1 month storageF16 (loaded with GO)

Paper: PMC10220966
